Source: Rummagene, which extracts columns of genes from supplementary tables. Genes are given as human symbols even where the study used another organism, and not in the table's order.

Genes (27): ELK1, CSF3, BIRC3, F2R, CD27, BIRC2, EGR1, AKT1, BCL2A1, CSF2, FADD, CASP1, ATF1, AGT, CD40, EGFR, BCL2L1, CHUK, CARD11, CSF1, BCL3, CCL2, CCL5, CFLAR, CASP8, FASLG, BCL10
Column: JCMM-22-4209.nxml--Gene_symbol
Caption: pathway. In the 84 analysed genes, we observed that acidic bile up‐regulated 66 of 8**1**  Curcumin down‐regulates the acidic bile‐induced NF‐κB signalling in hypopharyngeal primary cellPSIP1RELRELARELBRHOARIPK1STAT1TBK1TICAM1TICAM2TIMP1TLR1TLR2TLR3TLR4TLR6TLR9TNFTNFAIP3TNFRSF10ATNFRSF10BTNFRSF1ATNFSF10TNFSF14TRADDTRAF2TRAF3

Genes (27): IL1A, NFKBIA, MAP3K1, IKBKB, FOS, ICAM1, NOD1, IFNG, IRF1, IRAK2, IL10, LTBR, IL1R1, NFKBIE, MALT1, HMOX1, IKBKG, NFKB1, JUN, LTA, IKBKE, IRAK1, MYD88, NFKB2, CXCL8, IFNA1, IL1B
Column: JCMM-22-4209.nxml--Gene_symbol_1

Genes (27): TIMP1, TNFRSF10A, TNFRSF1A, TLR9, TLR1, TRAF3, TLR6, RIPK1, TICAM1, REL, TRAF2, TLR2, TICAM2, TLR4, TBK1, RELA, STAT1, RELB, TRADD, TNF, RHOA, TNFSF10, TNFSF14, TNFRSF10B, TNFAIP3, TLR3, PSIP1
Column: JCMM-22-4209.nxml--Gene_symbol_2

Genes (6): REL, TNF, EGFR, STAT3, IL6, RELA
Column: JCMM-22-4209-s001.docx-0-Gene
Caption: exposed to bile with and without curcumin, as previously described (Supporting Information)12, 15 (Table **S1**)  Click here for additional data file

Genes (42): CCL5, FASLG, FADD, IL1R1, IFNA1, BIRC3, EGR1, EGFR, IRAK2, IL1A, IL10, F2R, CXCL8, BIRC2, CD40, CFLAR, BCL2L1, BCL3, IFNG, BCL10, FOS, CARD11, IL1B, AGT, ICAM1, AKT1, CSF1, CASP8, BCL2A1, CASP1, IRAK1, IKBKG, IKBKE, ELK1, CD27, IKBKB, CSF3, ATF1, CSF2, CHUK, HMOX1, CCL2
Column: JCMM-22-4209-s001.docx-2-Gene_Symbol
Caption: exposed to bile with and without curcumin, as previously described (Supporting Information)12, 15 (Table **S1**)  Click here for additional data file

Genes (41): TRADD, NOD1, TICAM1, TNFSF14, TNFRSF1A, TLR3, IRF1, RHOA, MAP3K1, TNF, TNFSF10, TRAF3, NFKB1, RELA, NFKBIE, LTBR, TLR1, REL, TNFRSF10B, NFKBIA, NFKB2, TLR2, TICAM2, TRAF2, JUN, MALT1, STAT1, RIPK1, TLR4, TNFRSF10A, TRAF6, PSIP1, TBK1, TLR6, RAF1, MYD88, TIMP1, TLR9, RELB, LTA, TNFAIP3
Column: JCMM-22-4209-s001.docx-2-Gene_Symbol_1
Caption: exposed to bile with and without curcumin, as previously described (Supporting Information)12, 15 (Table **S1**)  Click here for additional data file

Paper: PMC6111812
